Paper: PMC8408985
Source: Rummagene, which extracts columns of genes from supplementary tables. Genes are given as human symbols even where the study used another organism, and not in the table's order.

Column: 13073_2021_952_MOESM1_ESM.xlsx-Table_S3_Refs_for_mutations-Table_S3_references_for_in-text_figure_3
Caption: analysed by RNA sequencing as part of the CCLE were identified [38] (Additional file **1**)  Additional file 1. Table S1 (Cell line annotations); Table S2 (Patient demographics); Table S3 (References for subtype mutations)
Genes (25): BRCA1, KMT2D, KRAS, APC, TP53, NRAS, CDKN2A, RNF43, ERBB2, PPP2R1A, CSMD3, KMT2B, BRAF, ATM, NF1, LRRK2, PIK3R1, FBXW7, BRCA2, ARID1A, PTEN, CTNNB1, FAT3, GNAS, PIK3CA
